Source: Rummagene, which extracts columns of genes from supplementary tables. Genes are given as human symbols even where the study used another organism, and not in the table's order.

Genes (259): AARS1 ABCA13 ABHD15 ACOT7 ACOX2 ACSL5 ACTG1 ADISSP AFF3 AGL AKT3 ALDH1B1 ALDH2 ANKRD50 ANP32B APEH ARHGAP28 ATAD3A ATM ATOSA AVL9 BAZ2B BDNF BRWD3 C1QTNF6 C21orf91 C6orf89 CA9 CAMK4 CASP1 CAVIN1 CD44 CD53 CDON CEND1 CENPB CEP152 CEP44 CFAP91 CFI CLEC3B CLMP CNDP2 COL4A2 COMMD8 CPT1A CRIM1 DALRD3 DCBLD2 DCTPP1 DDX60L DENND2B DESI1 DFFA DMBT1 DNAAF3 EBI3 ECI2 EIF1AD EIF6 ENDOG ENO1 EPHA2 ERCC6 EREG ERLIN2 ETS1 EVA1C FAM20C FBXO17 FHL2 FIBP FKTN FN1 FOXC2 FTSJ1 GABRQ GAMT GAP43 GAPDH GBP2 GIPC1 GPRC5B GREB1 GRHPR GXYLT2 H2AX H2BC9 HAGH HAGHL HES1 HGF HMGA1 HMGN5 HOMEZ HSD3B7 HSPA2 HTRA1 IFITM3 IGFBP3 IGSF10 IL1R2 IL23R IL7R IMP4 IREB2 ISM1 ITGB3 JPT1 KANK2 KAT2B KBTBD6 KCNE3 KCNG1 KCNN3 KCTD7 KIF3C KLHL24 KRIT1 KRT33B LAMTOR1 LANCL3 LBH LCOR LDAH LEO1 LGALS1 LIPC LMLN MAF MAP3K8 MAP3K9 MAP6 MAPKAPK3 MARCHF3 MARK3 MFSD2A MICOS13 MIF MLXIPL MRPL4 MRPS12 MRPS34 MTRF1 MUC13 MYOM2 MZT2A NAA10 NCEH1 NDUFB8 NF1 NFATC2 NLK NME3 NT5E NUDT8 NUPR1 OLAH ONECUT2 OTOGL P2RY1 PABIR3 PAPPA PBRM1 PCDH7 PCDHGA3 PCDHGB2 PCDHGB7 PDE4A PELI1 PGAM1 PGP PHAF1 PHLDA3 PLAC1 PLK3 PNPO PPT1 PPWD1 PREP PRICKLE2 PRKG1 PROX1 PRXL2B PSAT1 PSMD9 PYGL RAB12 RAC3 RALGPS2 RANGAP1 REL RGMB RHOB RIOX2 RNASEH2A RPL8 RPS6KA4 SAC3D1 SATB1 SCO2 SEMA7A SGMS2 SH3YL1 SLC25A10 SLC25A44 SLC5A6 SNRPB SP6 SPATS2 SPATS2L SPTLC3 SSH1 ST3GAL6 STRN SUDS3 TBX2 TCF4 TES TIGAR TK1 TLCD2 TMEM135 TMEM158 TMEM171 TMEM223 TMOD2 TMSB10 TMTC1 TPI1 TRAP1 TRIB3 TRIM52 TRMT10A TRNP1 TSEN34 TSPAN10 TSPAN4 TSPO TUBB4B TUG1 UBASH3B UBE2J2 UBE2V2 VAMP3 VKORC1 VPS45 WDR54 ZFAND1 ZFP62 ZHX1 ZNF117 ZNF233 ZNF518A ZNF585B ZNF593 ZNF608 ZNF614 ZNRD2
Column: oncotarget-09-13565-s003.xlsx-significantly_changed-Unnamed_1
Caption: were up-regulated, and 130 were down-regulated in TRIM52 knockdown cells (Figure 4A, and nd **Supplementary Table 2**)

Paper: PMC5862599
